Paper: PMC5282471
Gene lists read by software from the paper's tables and supplementary files (Rummagene). Names were converted to human gene symbols, whatever the organism studied; row order is not kept.

Column: fphar-08-00021.nxml--Gene_symbol
Caption: Table **2**  Proteins information of high degree connection and correlationNFKB1JUNEGFSTAT3CDH5HIF1AFOSTNFAPPESR1MAPK14SLC2A1TP53MAPK8SRCHSP90AA1PRLCSF3CD14MAPK1MAPK3ITGB2MMP9ATF3AKT1IL6CAV1EGR1IL8NFKBIA
Genes (30): AKT1, APP, ATF3, CAV1, CD14, CDH5, CSF3, CXCL8, EGF, EGR1, ESR1, FOS, HIF1A, HSP90AA1, IL6, ITGB2, JUN, MAPK1, MAPK14, MAPK3, MAPK8, MMP9, NFKB1, NFKBIA, PRL, SLC2A1, SRC, STAT3, TNF, TP53
